Source: Rummagene, which extracts columns of genes from supplementary tables. Genes are given as human symbols even where the study used another organism, and not in the table's order.

Genes (250): ABHD16A, ABLIM1, ACAD8, ACO1, ACTC1, ACTR8, ADAM15, ADGRG5, AFMID, AHCYL2, AKR1C3, AMZ2, ANAPC1, ANKHD1, ANKHD1-EIF4EBP3, ANO1, APH1A, ARHGAP24, ARHGAP39, ARHGEF16, ARHGEF5, BABAM2, BAG6, BCAP29, BCLAF3, BMS1, BNIP3, BRD9, BTG2, C1GALT1, C1QC, C1orf74, C21orf91, C2orf76, C6orf47, CALD1, CASC3, CCDC3, CCNL2, CDKL4, CDKL5, CELA3A, CEP20, CERS5, CFDP1, CHLSN, CHST7, CLCF1, CLEC2D, CLTRN, COL4A5, COL6A5, COLEC10, COXFA4L3, CPLANE1, CRTC1, CSGALNACT1, CTBS, CYP2C19, CYP4X1, CYREN, DDX11, DHRS1, DLG2, DLG5, DMXL1, DNAJA1, DNMT3A, ECE1, ECT2, EEF2, EXOSC9, FBXW11, FCGR2B, FOXA1, FRG1, FUT8, GALK1, GALNT11, GAP43, GBP2, GBP6, GBP7, GCLC, GEMIN7, GFUS, GGT1, GLB1L3, GLYCTK, GOLGA6A, GPR68, GRB10, GRHL2, GRIP1, GRPR, GTF3C2, GZMB, H2BC9, H4C9, HDAC4, HIC2, HLA-A, HMGN3, HNRNPA3, HSF4, HSPA14, IGLL5, IGSF10, IL1R2, IL1RN, IL36G, IRF6, JMJD7-PLA2G4B, KALRN, KIAA1614, KLF11, KLF12, KLHL2, KRT19, KRT5, KRT6A, KRT6B, KRT73, LAMA5, LAMC2, LANCL2, LHX1, LIF, LPCAT1, LRP11, LSAMP, LSP1, LTBP2, LTN1, MAGEF1, MALL, MBD1, MCM3AP, MED26, MFSD6, MICAL2, MLPH, MON1B, MRTFA, MTHFD2L, MXRA7, MYLIP, MYOZ1, NCKAP5, NCKIPSD, NECAB2, NFE2L2, NMRAL1, NSF, NT5C, NYAP2, OSGIN1, OTULIN, PAQR7, PARG, PDCD1LG2, PDXDC1, PECAM1, PGM5, PLEKHM1, PPP1CC, PPP2R2D, PRKD1, PRR29, PSMG2, PUDP, RAB38, RAB43, RABGGTA, RAF1, RASL12, RBM6, RIGI, RIN2, RMND5A, RNF19A, RNPEPL1, RPL23, SACK1H, SCART1, SCGB3A2, SCNN1A, SDHA, SFTPA1, SFTPA2, SGCD, SGPP2, SGSM2, SH3BGRL2, SH3KBP1, SHISA9, SHISAL1, SLC39A1, SLC49A3, SLC4A4, SLC51B, SLC6A3, SMG1, SMS, SMYD3, SNX6, SPATS2, SPICE1, STS, STYXL1, SUZ12, SYNE3, SYTL3, TANC2, TBK1, TBX15, TCEA3, TDRP, TERT, TGS1, TIMM23B, TLR2, TMED9, TNRC6B, TRH, TTLL12, UBE3C, UBXN4, UFC1, UNC45A, USP35, UTS2, UTY, VAMP5, VAMP8, VIM, VXN, WDR70, WDR91, WFDC12, WFIKKN1, XG, XKRX, ZDHHC1, ZNF365, ZNF43, ZNF600, ZNF727, ZNF732, ZP3
Column: CAS-110-3215-s009.xls-Sheet1-Unnamed_22
Caption: fusion‐genes by STAR‐Fusion analyses and 350 by deFuse analyses (Appendix S1, Tables S3 and **S4**)  Click here for additional data file

Genes (176): ACAD8, ACO1, ACTA1, AFG2B, AGAP6, AKR1C3, ANAPC1, ANGPT1, ANKH, APP, ARHGAP27, ARLN, ATXN2L, B4GALT7, BAG6, BET1L, BNIP3, BUD13, C12orf56, C1QA, C1orf74, CACNA1E, CAPN15, CCDC102A, CCDC88C, CEP68, CFAP44, CFAP53, CIART, CLASP1, CLEC2D, CLPTM1L, COL6A6, COX19, CRTC2, CTSC, CYP2E1, CYP4X1, CYREN, CYSTM1, DEDD, DHRS1, DNAH1, DNAJA1, DTNB, DUS4L, DYNLT1, EPGN, FAM181B, FBXO25, FRYL, GAB2, GALNT11, GBP1, GBP4, GCLC, GLB1L3, GNG5, GOLGA6A, GOLGA6C, GOLGA6L10, GOLGA6L9, H2BC12, H3C8, HIGD1C, HLA-C, HNRNPA3, HOXC4, HTR2C, IGLL5, IL17RB, IL38, INHBB, IQANK1, IRF6, JAKMIP2, JMJD6, JPT1, KIF1A, KRT13, KRT5, KRT6B, KRT6C, KRT73, LAMP3, LCA5, LIPI, LPCAT1, LRRC37A3, LY6G5C, MAGEB17, MAGI2, MAP4K3, MEGF6, MNT, MON1B, MTHFD1L, MYBL1, MYL5, NAV1, NECAB2, NEMP2, NFE2L2, NMNAT2, NOL3, NSUN7, OPTN, OSGIN1, OSM, PASK, PI4KA, PIAS4, PLCB3, POLE4, PPP1CA, PPP2R2D, PRKD1, PTPN13, PUDP, RABGAP1L, RABGGTA, RACGAP1, RALGAPA1, RAPGEFL1, RASL12, RBP5, RCCD1, RIC1, RIGI, ROPN1, RTKN2, SACK1B, SCART1, SCML2, SFTPA1, SFTPA2, SH2D4A, SLC15A1, SLC51B, SLC6A3, SLC9A7, SNX13, SNX6, SPINK1, SPIRE1, SRY, STS, STX6, SYNPO2L, TAFA2, TK1, TLR2, TMEM120A, TMEM40, TNFAIP8, TNFRSF11B, TNFRSF1A, TNFRSF9, TNRC6B, TPPP3, TTC6, TTLL12, UBE3C, UBTD2, UNC13D, UPK3B, USP15, VAMP5, VAMP8, WDR43, ZBTB7B, ZNF257, ZNF296, ZNF578, ZNF695, ZSWIM6
Column: CAS-110-3215-s009.xls-Sheet1-Unnamed_23
Caption: fusion‐genes by STAR‐Fusion analyses and 350 by deFuse analyses (Appendix S1, Tables S3 and **S4**)  Click here for additional data file

Genes (252): ABHD16A, ABLIM1, ACAD8, ACO1, ACTC1, ACTR8, ADAM15, ADGRG5, AFMID, AHCYL2, AKR1C3, AMZ2, ANAPC1, ANKHD1, ANKHD1-EIF4EBP3, ANO1, APH1A, ARHGAP24, ARHGAP39, ARHGEF16, ARHGEF5, BABAM2, BAG6, BCAP29, BCLAF3, BMS1, BNIP3, BRD9, BTG2, C1GALT1, C1QC, C1orf74, C21orf91, C2orf76, C6orf47, CALD1, CASC3, CCDC3, CCNL2, CDKL4, CDKL5, CELA3A, CEP20, CERS5, CFDP1, CHLSN, CHN2, CHST7, CLCF1, CLEC2D, CLTRN, COL4A5, COL6A5, COLEC10, COXFA4L3, CPLANE1, CRTC1, CSGALNACT1, CTBS, CYP2C19, CYP4X1, CYREN, DDX11, DHRS1, DLG2, DLG5, DMXL1, DNAJA1, DNMT3A, ECE1, ECT2, EEF2, EXOSC9, FBXW11, FCGR2B, FOXA1, FRG1, FUT8, GALK1, GALNT11, GAP43, GBP2, GBP6, GBP7, GCLC, GEMIN7, GFUS, GGT1, GLB1L3, GLYCTK, GOLGA6A, GPR68, GRB10, GRHL2, GRIP1, GRPR, GTF3C2, GZMB, H2BC9, H4C9, HDAC4, HIC2, HLA-A, HMGN3, HNRNPA3, HSF4, HSPA14, IGLL5, IGSF10, IL1R2, IL1RN, IL36G, IRF6, JMJD7-PLA2G4B, KALRN, KIAA1614, KLF11, KLF12, KLHL2, KRT19, KRT5, KRT6A, KRT6B, KRT73, LAMA5, LAMC2, LANCL2, LHX1, LIF, LPCAT1, LRP11, LSAMP, LSP1, LTBP2, LTN1, MAGEF1, MALL, MBD1, MCM3AP, MED26, MFSD6, MICAL2, MLPH, MON1B, MRTFA, MT-ND6, MTHFD2L, MXRA7, MYLIP, MYOZ1, NCKAP5, NCKIPSD, NECAB2, NFE2L2, NMRAL1, NSF, NT5C, NYAP2, OSGIN1, OTULIN, PAQR7, PARG, PDCD1LG2, PDXDC1, PECAM1, PGM5, PLEKHM1, PPP1CC, PPP2R2D, PRKD1, PRR29, PSMG2, PUDP, RAB38, RAB43, RABGGTA, RAF1, RASL12, RBM6, RIGI, RIN2, RMND5A, RNF19A, RNPEPL1, RPL23, SACK1H, SCART1, SCGB3A2, SCNN1A, SDHA, SFTPA1, SFTPA2, SGCD, SGPP2, SGSM2, SH3BGRL2, SH3KBP1, SHISA9, SHISAL1, SLC39A1, SLC49A3, SLC4A4, SLC51B, SLC6A3, SMG1, SMS, SMYD3, SNX6, SPATS2, SPICE1, STS, STYXL1, SUZ12, SYNE3, SYTL3, TANC2, TBK1, TBX15, TCEA3, TDRP, TERT, TGS1, TIMM23B, TLR2, TMED9, TNRC6B, TRH, TTLL12, UBE3C, UBXN4, UFC1, UNC45A, USP35, UTS2, UTY, VAMP5, VAMP8, VIM, VXN, WDR70, WDR91, WFDC12, WFIKKN1, XG, XKRX, ZDHHC1, ZNF365, ZNF43, ZNF600, ZNF727, ZNF732, ZP3
Column: CAS-110-3215-s009.xls-Sheet1-Unnamed_32
Caption: fusion‐genes by STAR‐Fusion analyses and 350 by deFuse analyses (Appendix S1, Tables S3 and **S4**)  Click here for additional data file

Genes (181): ACAD8, ACO1, ACTA1, AFG2B, AGAP6, AKR1C3, ANAPC1, ANGPT1, ANKH, APP, ARHGAP27, ARLN, ATXN2L, B4GALT7, BAG6, BET1L, BNIP3, BUD13, C12orf56, C1QA, C1orf74, CACNA1E, CAPN15, CCDC102A, CCDC88C, CEP68, CFAP44, CFAP53, CIART, CLASP1, CLEC2D, CLPTM1L, COL6A6, COX19, CRTC2, CTAGE4, CTSC, CYP2E1, CYP4X1, CYREN, CYSTM1, DEDD, DHRS1, DNAH1, DNAJA1, DTNB, DUS4L, DYNLT1, EPGN, FAM181B, FBXO25, FCGR2C, FRYL, GAB2, GALNT11, GBP1, GBP4, GCLC, GLB1L3, GNG5, GOLGA6A, GOLGA6C, GOLGA6L10, GOLGA6L9, H2BC12, H3C8, HIGD1C, HLA-C, HNRNPA3, HOXC4, HTR2C, IGLL5, IL17RB, IL38, INHBB, IQANK1, IRF6, JAKMIP2, JMJD6, JPT1, KIF1A, KRT13, KRT5, KRT6B, KRT6C, KRT73, LAMP3, LCA5, LIPI, LPCAT1, LRRC37A3, LY6G5C, MAGEB17, MAGI2, MAP4K3, MEGF6, MICAL2, MNT, MON1B, MT-ATP6, MTHFD1L, MYBL1, MYL5, NAV1, NCOR2, NECAB2, NEMP2, NFE2L2, NMNAT2, NOL3, NSUN7, OPTN, OSGIN1, OSM, PASK, PI4KA, PIAS4, PLCB3, POLE4, PPP1CA, PPP2R2D, PRKD1, PTPN13, PUDP, RABGAP1L, RABGGTA, RACGAP1, RALGAPA1, RAPGEFL1, RASL12, RBP5, RCCD1, RIC1, RIGI, ROPN1, RTKN2, SACK1B, SCART1, SCML2, SFTPA1, SFTPA2, SH2D4A, SLC15A1, SLC51B, SLC6A3, SLC9A7, SNX13, SNX6, SPINK1, SPIRE1, SRY, STS, STX6, SYNPO2L, TAFA2, TK1, TLR2, TMEM120A, TMEM40, TNFAIP8, TNFRSF11B, TNFRSF1A, TNFRSF9, TNRC6B, TPPP3, TTC6, TTLL12, UBE3C, UBTD2, UNC13D, UPK3B, USP15, VAMP5, VAMP8, WDR43, ZBTB7B, ZNF257, ZNF296, ZNF578, ZNF695, ZSWIM6
Column: CAS-110-3215-s009.xls-Sheet1-Unnamed_33
Caption: fusion‐genes by STAR‐Fusion analyses and 350 by deFuse analyses (Appendix S1, Tables S3 and **S4**)  Click here for additional data file

Paper: PMC6778641
